Paper: PMC11399570
Gene lists read by software from the paper's tables and supplementary files (Rummagene). Names were converted to human gene symbols, whatever the organism studied; row order is not kept.

Column: mmc1.docx-0-Table_S1_Cytokine_profile_in_serum_of_patients_before_ICI_treatment
Genes (10): C5 CD40LG CXCL1 CXCL10 CXCL12 ICAM1 IL18 IL1RN IL2 MIF
